Paper: PMC6748997
Source: Rummagene, which extracts columns of genes from supplementary tables. Genes are given as human symbols even where the study used another organism, and not in the table's order.

Column: 41598_2019_Article_49777.nxml--Gene
Caption: As shown in Fig. 1 and Table **2**  Summary of 36 SNPs in 31 genes associated with HBV infection based on two datasetsCHBVISEC24DAKR1C3CPLX4TTLL3NEBAIPL1SIRT4CALM1ELOVL2OR4C15CD2APASB6NEFOR5D14TADA3LOC646762HLA-DQA1HIST1H2BDCOPS6PLA2G1BCD93TMEM9SPEGSDAD1METTL14NRD1PI4K2BNAAAKRT6BPRAM1MICAL1
Genes (29): AIPL1 AKR1C3 ASB6 CALM1 CD2AP CD93 COPS6 CPLX4 ELOVL2 H2BC5 HLA-DQA1 KRT6B METTL14 MICAL1 NAAA NEB NRDC OR4C15 OR5D14 PI4K2B PLA2G1B PRAM1 S100B SDAD1 SIRT4 SPEG TADA3 TMEM9 TTLL3

Column: 41598_2019_49777_MOESM2_ESM.xlsx-S2-Unnamed_1
Caption: analyzing expression data of liver tissues from 96 patients with HBV-related HCC (Supplementary Tables **1**)  Supplementary-Tables
Genes (222): ABCA6 ABCA8 ABCB4 ABCG2 ACADL ACADM ACMSD ACSM3 ACSS1 ADH1A ADH1B ADH1C ADH4 ADH6 ADH7 ADRB2 AKR1C8 AKR7A3 ALDH1L1 ANGEL1 ANGPTL3 ANKS6 APOC4 APOF AQP9 AR ARHGEF2 ARID3A ARID5B ARMC9 B3GALNT1 BEND3 BLM C4BPA C6 C8A C9orf40 CAVIN2 CBR4 CD24 CDC14B CDC25A CDCA4 CDCA7 CDKN3 CENPW CES5A CFHR3 CFHR4 CFI CHAD CHAF1B CHEK1 CKB CLCN3 CLDND1 COX18 CPB2 CPEB3 CTNNA3 CTSV CYP1A1 CYP2C8 CYP2J2 CYP4F2 CYP8B1 DCXR DMRTA1 DNAJB9 DNMT3B DSG1 DZIP1L E2F3 ECM2 EHHADH ENPEP EZH2 F11 F8 FAM117B FANCI FBLIM1 FBXO8 FGA FLVCR1 FOLH1 FOXM1 FOXP4 GALNT15 GCDH GDAP1 GLYAT GNE GPR137C GPT GPT2 GREM2 GYS2 H3C6 HAAO HADH HAGH HAO1 HERC3 HIC2 HLX HNF1B HNMT HS6ST2 HSD11B1 IGF1 IGFBP2 IGSF1 IL13RA1 IMMP2L INAVA KGD4 KIF2C KMT2A KPNA5 LAMB1 LARP1B LDHD LEPR LGSN LONP2 LPCAT1 MACROD1 MAL2 MAMLD1 MASP2 METTL21A MEX3A MGST2 MKLN1 MLYCD MMAA MMP11 MPZL1 MTMR2 MTTP MYCL NAT1 NAT2 NCK2 NIPSNAP3A NOP56 NR1I3 NR3C2 NR6A1 NRSN2 NSD2 NUDT6 OCA2 OSBP2 PAPLN PAPPA2 PAQR6 PC PCK1 PCYOX1L PDE9A PDK4 PHC1 PHF19 PIGZ PLAGL2 PLEKHF1 PLEKHH2 PNMA1 PON1 PRKAG2 PTPDC1 QSOX1 RABL6 RAP1GDS1 RAPGEF2 RDH16 RHEX RILP RNF125 RNF24 RNFT2 ROBO2 RPL34 RTKN2 RUNDC3B SALL2 SALL4 SEC24D SELENOP SERINC5 SFXN3 SGMS2 SLC10A1 SLC27A5 SLC39A8 SLC4A4 SLC4A5 SLC9B2 SOX4 SRD5A2 STBD1 STX3 SULT1B1 SULT1C2 TGS1 TIGD2 TLCD5 TMEM44 TNFSF4 TRIM71 TTPA UGT2B15 WASF1 WDHD1 XXYLT1 YEATS2 ZNF382 ZNF496 ZNF70 ZNRF1

Column: 41598_2019_49777_MOESM4_ESM.xlsx-Family-Dataset1-Unnamed_0; 41598_2019_49777_MOESM4_ESM.xlsx-Case-control-Dataset2-Unnamed_0
Caption: expression profiles of three independent datasets were downloaded from Gene Expression Omnibus (GEO). Dataset **1**  Supplement-Genotype-datasets
Genes (29): AIPL1 AKR1C3 ASB6 CALM1 CD2AP CD93 COPS6 CPLX4 ELOVL2 H2BC5 HLA-DQA1 KRT6B METTL14 MICAL1 NAAA NEB NRDC OR4C15 OR5D14 PI4K2B PRAM1 S100B SDAD1 SEC24D SIRT4 SPEG TADA3 TMEM9 TTLL3
